Source: Rummagene, which extracts columns of genes from supplementary tables. Genes are given as human symbols even where the study used another organism, and not in the table's order.

Genes (7): CCNYL1, IGF1R, KLF4, KLF7, MMRN1, MYT1L, SMURF2
Column: v1.xml-Table_2-Gene

Paper: PMC11421971
